Paper: PMC2807897
Gene lists read by software from the paper's tables and supplementary files (Rummagene). Names were converted to human gene symbols, whatever the organism studied; row order is not kept.

Column: v1.xml-Table_1-Gene
Genes (29): PAK3, SMAD7, TGFA, PPP2CB, RAC1, SMAD6, SMAD4, PPP2R2A, GRB2, SMURF2, RRAS2, FKBP1A, SMAD2, HBEGF, STRAP, RAC2, SMURF1, PTEN, STAT5A, PPP2R5E, MAP2K4, FOS, PRKCG, PPP2R1A, MAPK1, SHC1, AKT3, HRAS, SHC2
